Source: Rummagene, which extracts columns of genes from supplementary tables. Genes are given as human symbols even where the study used another organism, and not in the table's order.

Genes (58): CCL26, TNF, CX3CL1, IGF1, CCL11, LTA, OSM, IL5, FGF4, FGF9, IL15, CXCL9, CCL1, EGF, CXCL10, LIF, SPP1, IGFBP3, TIMP2, TNFSF14, TGFB2, IL7, CCL2, IFNG, HGF, IL13, IL2, NTF3, CCL8, CCL7, CXCL5, CSF3, IL4, MIF, IL3, TNFRSF11B, CCL17, TGFB1, BDNF, PGF, FGF7, IL10, GDNF, NTF4, ANG, CXCL13, CCL24, FGF6, KITLG, IL6, CCL5, TGFB3, IGFBP2, THPO, IGFBP4, CSF2, CSF1, TIMP1
Column: JCMM-24-12608-s002.xlsx-Total-Name
Caption: CAFs were higher than that by NFs (P < .05) (Figure 2B and Data **S1**)  Data S1  Click here for additional data file

Genes (32): MIF, CCL7, SPP1, TIMP2, GDNF, ANG, FGF7, IL10, TIMP1, IL4, CSF2, CXCL5, CSF3, IL7, HGF, FGF4, CXCL10, IL6, LIF, CCL11, CCL5, BDNF, IL15, TGFB1, LTA, IL5, IGFBP3, IL13, CCL8, TNF, TGFB2, TNFRSF11B
Column: JCMM-24-12608-s002.xlsx-Exclude_meaningless_Cytokines-Cytokine
Caption: CAFs were higher than that by NFs (P < .05) (Figure 2B and Data **S1**)  Data S1  Click here for additional data file

Genes (203): PSMA4, DUSP5, NAB1, PRDX1, TEAD1, PLK1, HAS2, SLC20A1, RARB, GCH1, RHOU, NAA30, BIRC2, BMAL1, BDKRB2, TM4SF4, SNAI2, APBB2, FZD8, ASPM, HMGB3, IRS2, JARID2, PTGS2, DDX5, CDC42, GCNT1, CDK19, HMGB2, B4GALT2, CDCA8, TRNP1, MTAP, RRM2, UBE2I, TACC3, PDCD1LG2, BEX2, ARF1, SEC23A, SP3, SLC39A10, ELOVL7, UHMK1, CXCL8, SERPINB7, ARF6, CCDC88A, DPAGT1, SAA1, PIM1, EPAS1, HBEGF, RRAS2, ZNF267, ARRDC3, ECT2, ASPH, FHL1, DEPTOR, CCN5, PSRC1, CLMN, PTHLH, TNFRSF11B, KIF20A, SCD, PGGT1B, CDC20, IL23A, IL20, CDK6, FBXW11, HMGB1, TXNIP, PDXK, PLA2G4A, LATS2, SPRY2, EPB41L5, IL1R1, STK17A, MKI67, BCLAF1, TGFBR1, TOP2A, CLOCK, GADD45A, ARHGAP5, RCHY1, XIAP, KIF14, KLF10, IGF2, MCAM, IL13RA1, ARL1, AGPS, MMP1, ACKR3, ADM, FZD5, CNN1, CRLF3, RAB22A, LIFR, DDIT3, EGR1, SGMS1, CD164, PTPRJ, TNFAIP3, IL33, NRP1, BCCIP, BIRC3, BMP2, BBC3, SERPINB2, PHLPP2, SMAD7, CYLD, IL24, MTUS1, RFC3, EML1, GDF15, MYBL1, CCNA2, USP44, GCNT2, APAF1, EIF5A2, KIF2C, RALA, ENAH, PHC3, ATG5, SACK1D, MAPRE1, TRAF3, RGS2, AGT, TMPO, TNFAIP8, RAC1, EDN2, IFI30, L1CAM, CD55, ZNF24, SRSF1, ABL2, ADA, IPO7, SLC26A2, MED28, TAGLN, ACLY, ADAMTS1, EP400, MDM2, SEMA3A, HMGA2, PLCL2, ATAD2, AURKA, ATF3, IGF1R, DLGAP5, FMR1, SPDEF, ERO1B, CYP1A1, ZFP36L2, SHC4, CAV2, INSL4, IGFBP5, ARID3B, EEA1, PEG10, B4GALT6, PTPRK, MAT2B, RPA1, DISC1, KLF4, TDG, NFIL3, TRAF1, ITGA2, KDM3A, HIPK1, CDA, TIMP3, ID1, CDKN2C, SSR1, ASNS, IDS, FGFR3, DCLK1
Column: JCMM-24-12608-s006.xlsx-Proliferation_of_cells-Molecules
Caption: DE genes into 18 functional categories, which included 500 diseases or bio functions (Data **S5**)  Data S5  Click here for additional data file

Genes (20): DUSP5, IL20, PTPRK, TNFAIP3, DCLK1, C3orf52, ATF3, AADAC, LRRC49, IL24, HAS2, PTGS2, SESN2, EGR1, SERPINB2, ZNF267, AGT, SERPINB7, KLF4, PDCD1LG2
Column: JCMM-24-12608-s001.doc-0-Gene_symbol
Caption: genes (Figure 4A). The top 20 down‐regulated and up‐regulated genes were listed in Tables **S1 and S2**  Table S1‐S3  Click here for additional data file

Genes (18): SEC23A, ARF3, RAB40B, FAM169A, LARP4, TMEM33, NRP1, GLIPR1, RP2, KATNAL1, STMP1, ARF6, CNN1, MBTPS2, AASDHPPT, CD164, BLOC1S6, AGPS
Column: JCMM-24-12608-s001.doc-1-Gene_symbol
Caption: genes (Figure 4A). The top 20 down‐regulated and up‐regulated genes were listed in Tables **S1 and S2**  Table S1‐S3  Click here for additional data file

Genes (551): CHD9, SPRY2, FAM3C, ADAMTSL1, HMGA2, PHC3, DDX5, BCAP29, ZNF827, SEC62, RIMKLB, DENND11, SGO2, FERRY3, H4C13, HSDL2, CXCL8, BPNT2, EP400, GCNT1, CACNA2D3, BMAL1, IGF1R, NCAPD2, HOOK3, AVL9, ZNF91, TGFBR1, EEA1, SAA1, ARF6, TMEM185B, PLA2G4A, SEC14L1, CFL2, RNF13, PCTP, IGFBP5, CNN1, H4C4, APBB2, SOCS4, FMR1, UBE2I, PHF10, HYLS1, RO60, ENTPD7, TMED4, PRR5L, NRP1, MCAM, NAV1, ATP9B, TSEN15, GDF15, RNF115, SLC5A3, FAM169A, CDA, PI4K2B, CDC37L1, TCN1, ARHGAP5, MMP1, MED28, SSX2IP, SLC25A13, SLC30A7, SMN2, PSMA4, RAB40B, SUCLG2, PLK1, RAB22A, AGPS, ECT2, KLRC2, CDC42, CDCA8, KLHL5, XIAP, LTN1, SESN2, PIM1, FBXW2, CASQ1, AKAP11, UBE2S, PDCD1LG2, IPO7, ATP6V1C1, TACC3, TAGLN, ATG5, TDG, KRT5, H4C15, CASD1, RASA4, NMNAT2, SNAI2, FLG, PTPRK, KLF4, GALNT12, MDM2, CHMP2B, IL23A, SMTN, ABL2, ALDH1A3, RPA1, SPDEF, DDX10, MMGT1, RARB, CASP4, PGGT1B, ARL1, SH3RF2, ADA, EDEM3, L1CAM, CLCN5, GMFB, CCDC80, TMX1, RAB11FIP4, RASAL2, CDK6, CEP44, RABL2B, SGPP1, AKIP1, HS3ST1, LAMTOR5, ARPP19, UHMK1, RFWD3, SGCB, ANKRD46, SMAD7, SACK1D, PIMREG, METTL21A, IER3IP1, CEP170, MCMBP, ZFP36L2, VEZT, HBEGF, NUDT19, NUF2, EGR1, ARHGAP42, DHX40, SAA4, LRRC49, PHF19, H4C11, ALG5, ETNK1, CDK19, DCLK1, PTPRJ, MBNL1, IGF2, ZNF267, STMP1, RHOU, CCNA2, ARHGAP11A, ARRDC3, GLIS2, NUAK2, SLC35G1, IL33, PPP1R15B, MPLKIP, SCG5, UACA, INTS2, PER2, XRN1, TNFAIP3, LIFR, LRRC58, FBXW11, ARID3B, CHORDC1, B3GLCT, SLU7, ELOVL7, IRS2, EDN2, ARL6IP1, MBLAC2, ZNFX1, DPP8, TM4SF4, KLRC3, FAR1, ATP6V1A, HSPA4L, GCFC2, BDKRB2, CLDND1, PGM2, CDC50A, AADAC, SERPINB2, SEH1L, WDFY1, IL13RA1, RUMY1, MEX3C, MZT1, DEPTOR, TNFRSF11B, FCGBP, SAA2-SAA4, HNRNPA3, PIBF1, LONRF2, PPP1R3B, LAMP2, CYLD, BMP2, TMOD3, DUSP5, TMEM41B, BCLAF1, BEX2, SELENOI, KDM3A, DPY19L4, PPP4R4, DPAGT1, NAA30, RFC3, ZNF138, LRP12, TOP2A, H4C5, RUMY4, LYPD1, TNFAIP8, SERBP1, ASRGL1, CCDC50, DEPDC1, H4C8, NUP58, H4C6, RRM2, PSRC1, RASA4B, RUMY2, ITGA2, H4C2, PTGR3, KLRC1, LPXN, PAICS, FGFR3, SRFBP1, SCOC, GSR, IL20, SNAPC1, CHML, MAPK1IP1L, ZNF24, PTHLH, SLC26A2, ATP8B2, ACLY, PEG10, AP4E1, CD164, TRAF3, MTUS1, LEMD1, FGA, ARF1, LURAP1L, DISC1, ERMP1, RCHY1, SNX30, B4GALT6, ARF3, LNPK, ZNF441, GXYLT1, MTFR1, TRNP1, NUP43, RAC1, TMEM68, YIPF4, TMEM33, HMGB1, DYNLT3, ZNF611, NEK7, C3orf52, TMPO, TRERF1, SP3, INS-IGF2, CLDN10, MRPL57, ATP11B, PAIP1, B4GALT2, KATNAL1, PLPP3, RAB3GAP2, POLR3G, SPRYD7, USP44, HYCC1, GADD45A, RAD23B, ASPM, ACKR3, IQGAP3, HAS2, CLMN, CDC20, NUP50, IFI30, ADAMTS1, KIF14, AASDHPPT, GPATCH2, RALA, CALU, NIPA1, H3-3B, H4C9, RFFL, SEMA3A, BIRC3, AURKA, LARP4, KIF20A, ERO1B, HMGB3, DPH3, SLCO3A1, BIRC2, JARID2, ELL2, KLF10, GSKIP, HIC2, IGFN1, FCMR, RAB8B, DAZAP2, SSR1, CCDC163, NDUFB3, NMT2, MBTPS2, SPART, TMEM268, GLIPR1, ELK3, LZTFL1, TMEM64, GFPT1, SHC4, NAA15, PTGS2, CKAP2, NUFIP2, SUCO, SCD, TMEM156, DR1, RRP15, TUBE1, H4C14, LIPH, H4C12, FAT3, VMA21, IDS, MYO6, H4C3, LACTB, EMSY, DNM1, EML1, NFIL3, AZIN1, FHL1, ATF3, EPAS1, ASPH, APAF1, MTAP, ARL14, CDCA3, HIPK1, FSD1L, CRLF3, SREK1IP1, TASOR, PTAR1, HMGB2, CDH6, CSRNP1, H4C16, RRAS2, CCDC88A, RBM24, ADM, ID1, SMN1, PIF1, SLC20A1, SAA2, KNL1, H3-3A, EPB41L5, RNF182, TPM4, C21orf91, LOXL1, TOR1AIP1, PURB, DLGAP5, LMBR1, SLC39A10, MGAT4A, HCFC2, SEC23A, DDIT3, FAM76B, GCH1, FZD5, CLIC4, LMBRD1, APOLD1, MEAF6, ARHGAP12, CROT, AGT, RGS2, NAB1, BNC2, CCN5, ASNS, TCFL5, MYBL1, PM20D2, PLCL2, H4C1, BET1, WDR76, NSMAF, CD55, PKIB, ENAH, FAM133A, KIF2C, NANOS1, DDHD2, HLA-F, MSMP, CAV2, RP2, ATAD2, ZNF624, ACADSB, TXNIP, GRAMD1B, FZD8, SPIN4, MT1X, ZMYM5, PHLPP2, C11orf96, H2AZ2, LIN7C, PNRC2, MARCHF6, STK17A, SRSF1, GPR137C, DCP2, ADD3, CLDN12, CDS1, MAPRE1, ARHGEF16, TRAF1, GCNT2, BBC3, MKI67, GCHFR, MTMR12, ZNF140, TAF1, NAA38, SESTD1, MPC2, LRRC42, PDP2, RPL27A, B3GALNT2, PRDX1, SGMS1, ANLN, RIOK1, ELMOD2, IL1R1, PARD3, EIF5A2, INSL4, CYP1A1, TEAD1, KLHL42, ACSL3, CYRIB, BCCIP, SRSF11, QKI, MAT2B, TMEM183A, LATS2, KRT6B, PDXK, RIMOC1, ATP11A, ADPRM, SERPINB7, IL24, SPAG5, BLOC1S6, TIMP3, SPTSSA, CDKN2C, STYX, ZBTB44, CLOCK
Column: JCMM-24-12608-s004.xlsx-Differential_Data-Annotation
Caption: > |1.5|; P < .05 between the NT shRNA and NRP‐1 shRNA groups (Data **S3**)  Data S3  Click here for additional data file

Paper: PMC7686964
